Paper: PMC12531255
Gene lists read by software from the paper's tables and supplementary files (Rummagene). Names were converted to human gene symbols, whatever the organism studied; row order is not kept.

Column: Table1.docx-0-Symbol
Genes (59): LAMA4, BACH2, STK11IP, BIRC3, TLR4, PARK7, CASP10, CSF2, BCL2L1, CXCL1, SOX1, FBXL6, STAT4, BCL10, FGFR3, DBX1, SMAD3, HES1, WNT5A, KRT8, STAT1, ECSCR, ZNF551, ITGBL1, CXCL2, SNCA, UBTF, PKDCC, HTATSF1, IL7, KLHL18, F13B, SCGN, IRF4, PFKFB4, VPS18, BASP1, SSBP4, RNASE2, CD40, WDR24, S100A7A, CD200, PRKN, IL4, GATAD2B, IL17A, ITGAE, MET, DNTT, SPATC1L, PRDX3, NKIRAS1, CPB1, FURIN, CCDC3, PIP4K2A, ROPN1, SDC1
